Source: Rummagene, which extracts columns of genes from supplementary tables. Genes are given as human symbols even where the study used another organism, and not in the table's order.

Genes (5): SLCO1B1, SLCO2B1, SLC22A7, SLC10A1, SLCO1B3
Column: fphar-15-1440010.nxml-TABLE_5-Unnamed_0

Paper: PMC11335556
